Paper: PMC9746823
Gene lists read by software from the paper's tables and supplementary files (Rummagene). Names were converted to human gene symbols, whatever the organism studied; row order is not kept.

Column: jciinsight-7-152357-s021.xlsx-NC_Vs_C_Baseline_Un-Nonconverters_Vs_Converters_Baseline_Unstimulated; jciinsight-7-152357-s021.xlsx-NC_Vs_C_Baseline_stimulated-Nonconverters_Vs_Converters_Baseline_ESAT6_CFP10_stimulated
Caption: Supplemental data set 1
Genes (44): ANXA1 APEX1 BHLHE40 CBR3 CCDC86 CTSB CTSL DDX3Y EIF1AY EIF3C GADD45G GZMK HNRNPA1 HSP90AA1 HSP90AB1 HSPA5 IL32 IL7R KDM5D LTA LYZ MRPL12 MT-CO1 MT-CO2 MT-ND2 MT-ND3 MT-ND4L MYD88 NDFIP2 PSAT1 RGCC RPL8 RPLP1 RPS16 RPS4Y1 SIGLEC14 TC2N TMEM176B U2AF1 USP9Y UTY VAMP8 ZFP36 ZFY

Column: jciinsight-7-152357-s021.xlsx-C_baseline_Un_vs_Stimulated-Converters_Basline_Unstimuated_Vs_Stimulated; jciinsight-7-152357-s021.xlsx-C_follow_up_Un_vs_stimulated-Converters_followup_Unstimuated_Vs_Stimulated
Caption: Supplemental data set 1
Genes (311): ABCA1 ADAM9 ADAP2 ADAR AIF1 ALOX5AP ANPEP APLP2 APOL1 APOL6 ARHGAP18 ARRB1 ARRB2 BATF BCL2 BLVRB BST1 BST2 C3AR1 C5AR1 CALHM2 CAPG CCL1 CCL2 CCL20 CCL3 CCL3L3 CCL4 CCL4L2 CCND2 CCR1 CD14 CD274 CD300A CD300E CD63 CD68 CD69 CD80 CD86 CES1 CKB CKS2 CLDND1 CLEC4A CLEC4E CLEC5A CLEC7A CMPK2 CMTR1 COLGALT1 CSF1R CSF2 CSF3 CTSB CTSD CTSZ CXCL10 CXCL16 CXCL2 CXCL5 CXXC5 CYBB CYP27A1 CYP51A1 CYTH4 DDX21 DDX60 DDX60L DHX58 DMXL2 DNAJA1 DOK2 DPYSL2 DTX3L DUSP1 DUSP5 EDN1 EEPD1 EIF2AK2 EMP1 EPSTI1 ETV7 EVI2A F3 FAM20C FAS FBP1 FBXO6 FCAR FCER1G FCGR2C FCGRT FGR FLT1 FOS FPR1 FPR2 FPR3 FTH1 GBP1 GLIPR2 GLS GLUL GNG11 GNS GPR15 GPR171 GPX1 GRN GSN GZMB H4C5 HAPLN3 HCK HELZ2 HERC5 HERC6 HEXB HMGCS1 HPSE HSP90AB1 HSPA8 HSPA9 IER5L IFI16 IFI30 IFI35 IFI44 IFI44L IFI6 IFIH1 IFIT1 IFIT2 IFIT3 IFIT5 IFITM1 IFITM3 IFNG IGSF6 IL10 IL13RA1 IL15RA IL19 IL23A IL24 IL2RA IL36G IL6 IL7 INHBA IRF4 IRF7 IRF9 ISG15 ISG20 ITGA1 ITGAM ITGAX ITGB2 KBTBD8 KCTD12 KIAA0930 KLHDC7B LACC1 LAIR1 LAMP3 LAP3 LGALS1 LGALS3BP LGALS9 LIF LPIN2 LRRC25 LRRK2 LRRN3 LST1 LTA LY6E LYZ MAFB MARCHF2 MARCKSL1 MCEMP1 MMP1 MMP10 MMP9 MOV10 MS4A7 MTHFD2 MX1 MX2 MXD1 MYO1F NCF2 NEK6 NIBAN2 NPC2 NT5C3A OAS1 OAS2 OAS3 OASL ORAI3 P2RX7 PALM2AKAP2 PAPSS1 PARP10 PARP12 PARP14 PARP9 PBXIP1 PDK4 PELI3 PGAP1 PGD PHF11 PI3 PI4K2B PID1 PILRA PLA2G7 PLAU PLIN2 PLP2 PMAIP1 PML PNPT1 PPBP PPM1K PROCR PSAP PTAFR PTGS2 PYCARD QPCT QSOX1 RAB20 RASGRP3 RCN1 RGS1 RHOU RIGI RIPK2 RNF135 RNF213 RSAD2 RTP4 S100A10 S100A12 S100A4 S100A6 S100A8 S100A9 SAMD9 SAMD9L SDC2 SEMA6B SERPINB7 SIRPA SLAMF7 SLAMF8 SLC11A1 SLC16A3 SLC16A6 SLC27A2 SLC31A2 SLC38A5 SLC43A2 SORL1 SP110 SPATS2L SPI1 SPINK1 SPP1 SPRED1 SSTR3 STAB1 STAT2 SUN2 TDRD7 TFPI2 TGFBI THEMIS2 TLR4 TMEM140 TMEM176B TNF TNFRSF1A TNFRSF4 TNFSF10 TNFSF15 TNFSF4 TNS3 TRAF1 TRAF4 TRAFD1 TRANK1 TREX1 TRIM21 TRIM22 TRIM5 TSC22D3 TYROBP UBASH3B USP18 VMO1 VSIR XAF1 ZCCHC2 ZNF267
